Paper: PMC10213342
Gene lists read by software from the paper's tables and supplementary files (Rummagene). Names were converted to human gene symbols, whatever the organism studied; row order is not kept.

Column: Table_1.DOCX-6-Gene_Symbol
Caption: gain deeper insights into the molecular mechanisms underlying disease progression. Specifically, as shown in **Supplementary Tables S1**  Click here for additional data file
Genes (15): RAB14 AVPR2 PIGR DLGAP2 TBL1X PLD2 CTNNBL1 YES1 PAX3 ZDHHC17 ERF IL9R CCAR2 TRIM24 LTB4R
